Paper: PMC11237951
Source: Rummagene, which extracts columns of genes from supplementary tables. Genes are given as human symbols even where the study used another organism, and not in the table's order.

Column: mmc2.docx-0-Gene
Genes (20): ARG2, FOXP4, FAM222B, NME1, GPR35, FOXP1, NRAS, HDAC2, UBA7, POU5F1, MKI67, ZNF764, DEGS1, PFKL, SPDEF, FOXP3, DHDDS, FOXP2, GATAD2B, CACFD1

Column: mmc3.docx-0-Gene
Genes (10): FOXP3, HAND2, DHDDS, ZNF609, HAND1, FOXP4, FOXP1, CTBP1, EZH2, FOXP2
